Paper: PMC6291447
Gene lists read by software from the paper's tables and supplementary files (Rummagene). Names were converted to human gene symbols, whatever the organism studied; row order is not kept.

Column: Table_1.XLSX-newMutations-gene
Caption: the previous study, a detailed outcome of this mutations is provided in Supplementary Table **S1**  Novel mutations found by VarQ not analyzed by Kiel and Serrano (2014)  Click here for additional data file
Genes (11): BRAF HRAS KRAS MAP2K1 MAP2K2 NF1 NRAS PAH PTPN11 RAF1 SOS1
